Paper: PMC11339284
Gene lists read by software from the paper's tables and supplementary files (Rummagene). Names were converted to human gene symbols, whatever the organism studied; row order is not kept.

Column: 41598_2024_70386_MOESM1_ESM.xlsx-Microarray_images-Unnamed_22
Genes (7): CXCL9 CCL20 MMP9 CCL2 CCL7 MIF LIF

Column: 41598_2024_70386_MOESM1_ESM.xlsx-Microarray_images-Unnamed_24
Genes (8): IL11 IL15 IL17A IL10 IL6 IL4 IL5 IL13

Column: 41598_2024_70386_MOESM1_ESM.xlsx-Raw_and_normalized_values-Raw_intensity_values
Genes (104): IL2 GDF15 C5 IL1RN CHI3L1 CSF2 ADIPOQ RETN RBP4 BSG IL23A CD40LG CCL19 CXCL1 CCL5 VCAM1 CCL7 RLN2 IGFBP3 CXCL12 TNFSF13B CXCR3 IL32 ANG BDNF CST3 ANGPT1 PF4 IL18BP IL12B CXCL8 SHBG TNF IL24 PLAUR TGFA CRIPTO CFD GC HGF ICAM1 DPP4 IL19 CCL17 IL11 FGF7 FLT3LG CSF1 HAVCR2 KLK3 ANGPT2 IL22 IL10 IL33R AGER FGF2 CRP THBS1 PDGFA IL15 IL3 IL6 IL5 LEP MPO LCN2 CXCL11 IL1A PECAM1 CSF3 FGF19 IL33 IL31 IL1B VEGFA FASLG CXCL5 IL34 SPP1 TFF3 PTX3 IL27 PDGFB IL16 IFNG MMP9 IL17A LIF CXCL10 APOA1 CCL2 IL4 IGFBP2 IL13 TFRC CD14 CCL20 ENG TNFRSF8 MIF GH1 DKK1 EGF SERPINE1

Column: 41598_2024_70386_MOESM3_ESM.xlsx-Selections-Unnamed_1
Genes (32): SLC25A22 S100A13 S100A16 USF1 SLC7A5 ERH RPA2 ZBTB7A ERBIN PML TAOK3 SDCBP YBX1 S100A4 ASCC3 CYBC1 LAMP1 SLC4A7 CEBPB GNG5 S100A6 ANXA1 IFI30 GTF2E2 GATAD2B SFXN1 ICAM1 MX1 SLC35A4 S100A9 ISG15 CRYBG1

Column: 41598_2024_70386_MOESM6_ESM.xlsx-Gene_list-Protein_matches_to_biological_processes
Genes (65): PML RPA2 SAMD9 TUBB3 HSPG2 SEC16A PIK3C2A PAF1 ALK SOD2 H2AC25 ERH GATAD2B CDK12 SDCBP CRKL CCNL2 MBD3 TAP1 S100A7 TOM1L2 ZBTB7A ORC3 DYNLL1 NCOA5 CNN3 ICAM1 ERBIN DNTTIP2 DNAH3 ARL8A CBR3 CEBPB HMG20A HSPA1L TAOK3 DAZAP1 ARHGEF5 RPRD2 RFC3 TUBB6 ATP2B4 MEPCE USF1 CEBPZ ZNF469 CD59 S100A9 FN1 SMC5 GTF2E2 TLR2 NPM3 METAP1 USF2 LIMCH1 HMGN1 PRKAR1A FNDC3B SFN ISG15 ANXA1 ASCC3 MX1 DDX54
